Paper: PMC11445528 (part 2 of 2)
Source: Rummagene, which extracts columns of genes from supplementary tables. Genes are given as human symbols even where the study used another organism, and not in the table's order.

Column: 44318_2024_208_MOESM5_ESM.xlsx-RI-geneSymbol
Genes (84): SLC26A6, HNRNPU, FAM50A, SLC29A1, HARS1, TPM3, EXOSC10, STIL, UBE2V1, EIF3B, ZCCHC8, NABP2, CCDC125, JMJD8, ACADVL, RSRP1, USP21, RPL23, U2AF1L4, CDK16, STX4, NKIRAS2, CCNK, IGFN1, DTX3, RBM3, RAB24, FTSJ1, JTB, COPS6, CCDC88A, TAF15, CHKB, RPL3, KLHDC2, SGSM3, USP34, STAT2, ZNF226, CCNL2, PNKP, MPDU1, ABCB6, SRSF1, NELFE, ABHD16A, GLYR1, ZWINT, CTPS1, ING4, GALT, IFT172, PCNX2, BAP1, MSL3, PSMD11, UBL5, HNRNPM, TSPYL2, NUP62, SUN1, DDX3X, SRSF5, HMGN2, NDUFA10, GTF2H4, ZMYM2, CDK10, RGL2, NKAPD1, SETD4, GPATCH4, UROD, DDX47, TMEM120A, RSRC2, EIF4A1, ZNF232, DDIT3, VPS28, FXR1, WDR55, TNFRSF10B, FADS3

Column: 44318_2024_208_MOESM5_ESM.xlsx-MXE-geneSymbol
Genes (628): MFF, PPIE, KNTC1, DHDDS, CDK5RAP2, SFI1, RRP8, FLOT1, SGMS1, AASS, UBXN8, CNTNAP3, MSL1, NEDD8, SERGEF, MRRF, R3HDM1, SLC35D2, TTC13, SGO1, ZNF559-ZNF177, ERCC6, COPS7B, VPS28, DOCK4, TBC1D5, B4GALT1, LUZP1, SENP2, LETMD1, SUZ12, ERAL1, SHPRH, TNFRSF10B, UTP6, NBN, GTF2I, APOL1, EGLN1, PIGF, ABHD18, MAGI1, ZBTB38, TBC1D9B, MAP4K4, SIPA1L1, ATXN1, RBBP8, NLRP1, CIZ1, TPD52L2, MTUS1, USP19, GPC5, POLG, SLC25A36, MAPKAP1, LARS2, H2AZ2, ZYG11A, MELK, CCNYL1, FANCB, MAPKAPK5, KIF18A, EXOC1, CSPP1, DAB2, PYROXD1, HNRNPH1, MACF1, INPP5B, DMD, EIF3K, ZNF33B, ADH5, TIPIN, CEP70, AHCTF1, PRPSAP2, BABAM1, CEP85, BRD8, IL32, NDUFA10, POLR3H, SLC39A9, RBMS2, SAXO6, SNAP23, MITD1, KAT7, STIL, RFT1, MFAP5, ADAMTS6, UBE2Q2, GIGYF2, SLMAP, NUDT1, MPPE1, MARF1, GOLGA4, TRMU, CEP57L1, GTF2H3, DOCK9, GLS, SPC25, PRORP, MTHFSD, ZNF106, ZFYVE1, MSI2, USP40, OGT, RRN3, HROB, IMPA1, PNISR, MED6, NBEAL1, COQ9, NBPF9, ANKRD27, ANO2, PDE2A, TATDN1, PHF14, USP4, WDPCP, TBC1D15, PGAP2, CCDC90B, TTC3, ARL16, PICK1, FHIP1A, CCDC18, KCTD9, LIN9, IGF2BP3, EIF4G2, CNOT2, ZCCHC8, ATXN2, PDK1, LARP7, TCEANC2, COL25A1, ASAP1, PGS1, METTL8, DENND1A, RAD17, PKIB, TBCE, ZNF346, NAP1L1, LZTFL1, DUS4L, EIF2B4, AIG1, TMEM62, ABLIM1, MGLL, MIPOL1, SMC5, IL7R, UFM1, N4BP2L2, DRAM1, LCMT1, NARS2, LYPLA1, CASP8AP2, IFT52, ARHGAP12, PROSER1, FADS3, AMMECR1L, HSCB, PRIMPOL, DCUN1D4, ABCA5, IFRD1, RB1CC1, STXBP4, CKAP5, INTS9, DDIAS, SAP30BP, ITGB5, LSM14A, AGAP1, DHX57, ZFAND1, MDM4, CDKN3, SLC8B1, FER, NAA16, TUFT1, PSMA3, UPF3A, TASOR2, ANO4, FBXO25, SEC11A, NUMB, NUBP1, BBS9, CRYZ, NT5C2, NPLOC4, TGDS, FKBP10, HSDL2, ZNF266, PI4K2A, ALS2, CNTRL, TMF1, NDRG3, LPP, EXOSC2, PEX14, GABRA3, MBIP, CCDC25, PCGF6, CAP2, INVS, KLC1, ATG10, CDK2, MRPL48, EIF4A1, PALM2AKAP2, CD55, AK2, EEF2K, ZNF480, FNTA, SLC48A1, QTRT2, NOP16, TXNRD1, SLC30A6, CFAP263, IVNS1ABP, SENP7, NIPA2, THUMPD3, SCMH1, UBE3C, TMEM192, PARPBP, CAST, RBMS3, SP110, COL8A1, NUP54, AHI1, CASP8, SHC1, SCAP, HTT, RFC2, RESF1, CEP72, ZNF562, PAX6, TRIM16, CHEK1, DCBLD1, EPB41L1, ZC3H14, MRPS15, RIC8B, ATPAF1, RPS6KB2, RHPN2, RFESD, ACACA, HMGN1, RACGAP1, CEP192, TRMT2B, RBM6, RAB28, NAV3, SMARCD1, EIF3E, STX8, TFRC, MPDU1, RMP64, PMPCB, DNAJC21, CEP290, TBL1XR1, GNL3, RNF14, TPR, TBC1D12, PFKM, ZRANB3, RNLS, FCHO2, CDC25C, ELP2, FASTKD1, DCLRE1C, RNF38, MFSD8, CLN3, BBS4, TMTC1, HNRNPC, TYW3, KATNIP, AKR1A1, SPG11, ATP13A3, ENOSF1, TUBGCP3, MLX, TAB3, PSMA5, CCDC66, RAI14, TFPI, ATXN2L, WDR53, ERI2, YEATS2, DONSON, HM13, DDX55, PSMA4, PIGP, TUBD1, TMEM126B, NDUFS4, ATP7A, RCC1, CTBP2, PACRGL, MALT1, TRIM27, CCT7, SDHC, KRIT1, COP1, ZMYND11, MBTD1, MPV17, MAPDA, TRABD2A, TMBIM6, WDSUB1, IQCB1, ACTR1A, SRGAP2B, TBCD, PTBP2, TMEM135, UBE2F, IFT56, PCID2, ARB2A, METTL3, ITGB3BP, NUMA1, ZNF383, MYNN, POMT1, SYNJ2BP-COX16, EXOSC7, GLYR1, RPS6KC1, PIKFYVE, ZNF2, IL15, RAB23, AARSD1, TRPC4, POLB, DPH5, DGUOK, GPATCH11, CDK5RAP1, DAP3, TRNAU1AP, MRPS18C, SNF8, PPHLN1, FDPS, TRAPPC13, BTN3A3, ST7L, CHM, POLL, GMPR2, UBE2E1, SASS6, TAF8, FLAD1, SH3RF2, CCDC138, BTN2A1, MIX23, RAB27A, OMA1, DPM1, NR2C1, POGZ, CNOT10, BTF3L4, PTCD3, THOC2, PAIP1, ANAPC10, CCDC150, ANKRD12, FERRY3, STAG1, TBL1X, CD46, PEF1, IFT122, SLU7, ZNF226, SLC3A2, PDXK, FANCI, GSTM1, SMIM7, ARFGAP2, STRADA, LDAH, NIPBL, BRIP1, AUH, SETDB2, DMAC2, DPH2, TMEM116, GLB1, RBM34, DTL, NCF2, ODF2, MKNK1, PTMS, NAV1, RMND1, ANLN, TSC1, MOCOS, ELP5, PMS1, GIN1, LIAS, PI4KB, ANKH, NFATC3, PDE4D, ZNF691, IGFN1, MMS19, BORA, P4HA1, ARHGEF39, VAV3, PPP6R3, PRP4K, DCAF6, CTNND1, PAK3, CEP43, GPATCH4, DCUN1D2, TRIM5, RBM41, RBM39, SNX16, PHACTR4, PPRC1, LTAP1, CBX5, ICE2, SF3B3, HSPE1-MOB4, TAF15, SKIC8, ASH1L, STK36, HACL1, PRUNE1, PPIA, THYN1, MCPH1, COQ7, NHLRC3, ECT2, WAC, ANXA4, PMS2, YKT6, MLH3, TMEM161B, EXOSC1, SEC31A, NRG4, UBAP2, CCDC125, RICTOR, ZFYVE26, PSMG1, BPTF, INPP5F, ODAD2, BIRC6, MRNIP, CCDC88A, CARD8, GIPC1, TADA2A, ATXN3, SEC62, PPP1R12A, CENPK, SFXN4, KAT6B, MPDZ, MND1, EDRF1, FOXN3, CENPI, MTCH2, ELP3, ETV6, PTGES3L-AARSD1, MYL6, RPS18, UBR7, EIF4E2, RCC2, TANC1, SCAPER, PSMD4, DCAF17, TNRC6B, HDAC8, EPB41, ATOSA, ZNF430, PMM2, TBC1D22A, EDEM2, ZNF692, FLNA, DENND2B, ZC3H7A, SMAD4, POLDIP3, KIF3A, PRKAA1, ZC3H11A, REV3L, CDK7, MYOF, SZT2, NIPSNAP2, PLPP5, PARP4, ZFX, DTWD1, EXO1, ACSL1, OVGP1, SRSF11, GALK2, SPINK13, GPATCH2L, STAT2, HDX, AGO4, RAD51B, FPGS, KDM6A, ARHGAP19, MTRF1L, ARHGAP10, PDE8A, TRAPPC6B, PAPOLA, METTL16, SFT2D2, AFMID, SKP2, KIAA0586, CIBAR1, MPHOSPH9, TMX2, CPSF7, RNGTT, PDS5B, ASCC1, NACA, ADD3, SMG9, PRMT2, PRKAG1, ZMYM5, TBC1D13, USO1, CEP295, IFTAP, FAS, CACNB4, B3GALNT1, NME6, RWDD3, AOX1, MATR3
